Paper: PMC11648473
Gene lists read by software from the paper's tables and supplementary files (Rummagene). Names were converted to human gene symbols, whatever the organism studied; row order is not kept.

Column: evcna-5-1-83-SupplementaryMaterials.pdf-0-Probe_Name
Genes (5): ACTB, ICAM1, MEOX2, KDR, GAPDH

Column: evcna-5-1-83-SupplementaryMaterials.pdf-1-EPCAM
Genes (8): ENG, CD36, PECAM1, MCAM, FABP4, TIE1, CDH5, THBD
